Source: Rummagene, which extracts columns of genes from supplementary tables. Genes are given as human symbols even where the study used another organism, and not in the table's order.

Genes (1764): PPP2R1B, SPRED1, GAD1, TPGS2, SCLT1, ZNF648, MITF, NCOA3, KIF2A, COPB2, PDZRN3, ZFHX3, KLHL20, TLL1, AMY2B, FERMT1, ELFN2, GJB5, SYT13, AGTR1, ZNF618, RAB27B, YJU2B, PXDN, CHUK, MTAP, LRIG1, TXNDC2, MED27, SEC24D, KIF13A, RALGAPA2, LRRTM2, ADGRA1, SCOC, SLC4A3, FLG, LAMB4, MMADHC, MAF, CLEC19A, SOD3, BBX, NPAS2, ZNF436, PMCH, NR4A3, SKIL, TCF24, THBS1, HABP2, FBXO31, RASAL1, MTRES1, FSTL4, SIX2, ADAMTS9, SPRED2, GRIN2B, MAP4K3, RASL10B, NRSN1, EDIL3, GPR171, ZNF407, SCHIP1, CCL2, SLC12A5, KCNIP4, MYH15, DOCK5, EIF4EBP3, SLC66A1, KRT222, SEC16B, LSM14A, RFXAP, CDKAL1, EYA2, MAD2L1, SAMSN1, TRABD2A, PROK2, CACNG1, CELF2, SLC26A9, SLC35G5, TLX3, SNX20, MMP26, PIGC, DLX6, KCNH7, LRFN5, RBMS3, ZAP70, ERCC6L2, IFFO2, ADAM12, ZNF804A, PUM3, PRL, SOX9, AGA, TSEN2, FRMD4B, TMEM208, CSE1L, TOMM7, KCNK2, OXGR1, NPM1, PTGS1, ISX, CNNM3, CDK2AP1, CELF4, RUNX2, DACH1, CPS1, CAP2, SMIM18, CXCL14, GJA8, BACH2, CDK5RAP2, TADA1, B3GALNT1, SLC9C2, GSKIP, TOX, CAAP1, PRSS12, MRPS21, NUB1, FCER1G, NUP153, DNAH5, AKTIP, TRAFD1, DHX15, MGAT5, LPAR3, FAM241A, LAMP1, MEP1B, FUOM, PHETA1, CPLX2, SLC24A2, TMEM255B, ARAP2, HACD2, GTF3C1, DNAJB6, NOG, TRIP11, TOP1, UBA3, SEL1L, ADAM28, MC4R, ANO7, TFDP1, SPOCK1, EIF3J, EPHA4, C6, ZNF268, MAML3, AFF3, KCNV2, ARL6IP5, ADD3, HAO1, SLC35B4, SALL4, VIM, ZNF235, MAP3K3, CORO1C, GPHN, C1orf198, NSUN5, ETAA1, IL1R2, NTM, ANKS1B, NR2F2, RTKN2, SOCS1, PHIP, PPP1R42, TRHDE, GMNN, METTL15, CCDC39, HSD17B3, STK25, BMP2, PROM2, SEZ6L, DMAC1, TECRL, RGS12, KCNG1, RBFOX1, RAD51, ARHGAP28, MRPL35, KRT35, RAB11FIP2, BBS12, LMX1A, ZKSCAN2, SIPA1L2, APCDD1, CCDC88C, SMYD3, PDE10A, ZAR1, CBLB, ACTA1, RAB12, C1QA, CXADR, LCP2, CHMP3, LAMB1, ETF1, CRTAC1, TBC1D7, TMEM51, LHCGR, EEF1E1, MRTFB, CREB5, NKX3-1, IL21, ERVFRD-1, FGF6, FLNB, PTPRG, MFSD8, PCDHGA6, GLCE, TM4SF19, ZNF470, DAO, TEX35, SYNPO, ALKAL2, GADD45G, HNRNPA3, STXBP5, USP7, TMEM170B, SCGN, DOK5, MEF2C, HS6ST3, FAM174A, EIF2A, ADO, NALF1, PPM1H, CIT, PSPH, INTU, MME, PDE4D, GABRG1, HRH4, CD34, MYO1H, KCTD16, CNTN6, GABRG2, FBN2, FABP2, DPPA4, COQ7, IMMT, RPL32, PCDHB1, HDLBP, AOPEP, PLXND1, PEX2, RBPJ, CNGA3, RGCC, IL5RA, TXNDC11, SETX, EVL, SP5, POGK, EEFSEC, NKX6-1, NIPSNAP2, MYL2, NR1H4, TMEM233, EPC2, COPS8, KDM1A, SYNPR, LXN, BSPRY, DNM3, LHX5, TNFSF11, CYP51A1, GABBR2, COA6, UFSP1, PTGER4, DHX36, FMO1, PARD3B, TBR1, ZBTB40, VPS13B, STAB2, FZD5, NUDT6, NR3C1, CTSC, SLC66A2, PWWP2A, PTGR3, HS3ST2, USP28, ZNF746, PDHA2, PSMD6, SELENOP, ZNF335, INIP, PRKD1, ASXL3, PAX7, KRT81, SERPINB8, TMF1, GSDMC, SULF2, PON1, DNHD1, SKOR1, PPP6R3, GDNF, LRRN3, GPR52, TBC1D2, TCF20, RRP9, RPS6KA1, PCDH10, FEZF2, DOK6, TNN, FOXG1, DSC3, STC1, ADAMTS16, CDH10, SYT16, TAMM41, FSHR, ERCC5, ASXL1, VCAN, ABCC1, CACNA2D3, RBFOX2, SOX15, FER, HNRNPR, REXO5, ST3GAL6, ELAVL2, SOX2, CAND2, CELF3, NAPG, ZP4, PID1, SIPA1L1, SLC25A36, SENP8, PTGER3, NOL7, TMTC2, NECAB2, LCORL, NUAK1, SMAD4, LOXL4, BRINP2, PRRC2C, NTAN1, GDE1, GTF2IRD2, ANAPC7, DUSP4, NTNG1, GFRA2, CDV3, GRIK3, ZBTB43, ADCY2, SHH, TFAP2D, ALDH4A1, WFIKKN2, EPAS1, KANSL3, LGI2, POU4F2, SLC22A16, SIRT5, ERAL1, NR3C2, SGO1, KNL1, RBM34, CAVIN2, TENM2, C3orf80, KRT4, BLTP1, SLC41A2, RNF38, ZC3H6, CNTNAP2, KCNB1, ABLIM1, DPP6, CDH8, TIMP3, GPN2, RAB14, TMEM87B, PRDM13, NEDD1, BAZ1B, SLC9B1, DHRS3, UBE3C, WNT5A, XYLT1, WASF2, EOGT, TNR, SNRNP200, XPC, ARID1B, RNF220, PLSCR1, SLC30A5, CROCC, RARRES1, KCNK5, HLCS, ZPLD1, KCNJ15, KRT34, TMEM223, ATF7IP2, MYG1, SPRING1, ADGRB3, ZNF544, ANO4, PTGIS, FANK1, MYH11, EBF1, TFG, MAPK8IP2, RAB28, DAW1, ANXA2, ATIC, CHST2, PRICKLE2, SH3RF2, DDX31, MARCHF3, IL7R, SHISAL2B, COL11A1, MAB21L1, SARM1, KLHDC7A, SYNE2, ID2, CFAP20, PTPRD, RYBP, SMURF1, EP400, IRX4, OSTN, PHF21A, CREB1, KIFC3, KAZN, WNT9A, SCNM1, APCDD1L, RFPL4B, VPS35L, DCC, CHRNA10, PPP4R1, HES1, TNFRSF1B, NNT, TSPAN12, SHANK3, ABTB1, TNIP3, CADM2, ITGAX, C17orf78, ABI3BP, DIS3, SLC12A2, NEBL, FBXW8, TFAP2B, LINGO1, GLE1, KCNK1, SPRY1, INO80D, SSR3, GPA33, RSU1, KPNA5, POLR1B, CES5A, DLD, KDM8, DAB2, CD47, PAPPA, PINX1, SLC6A15, FABP1, GRM8, AMBP, P2RX2, CHRNA2, OTOL1, MAP3K9, TAF4B, TSHZ2, PPP2R3A, PLAC9, GABRP, RPRM, ATP1B3, GMNC, PDCD6, MLX, NDNF, SACK1D, BCAS4, RPIA, LIMK2, MVB12B, DYNC1I1, SUMF2, STC2, SLC34A2, GNG4, AFP, PPARGC1A, MLH3, NIM1K, CRYBA4, CLNK, TRPM4, DCUN1D3, PLCH1, MVP, PLCB1, CHST9, MRTFA, NXPH2, KDM4A, FAM194C, ETNK1, TMCC3, SKOR2, DAP, VAMP5, PPM1L, SMUG1, RUNX3, GAP43, SPOPL, PDZK1, NRXN3, BMP7, TRIM32, PCDH8, P2RY12, KLF5, CPVL, ZBTB11, RNF144B, DIMT1, LRMDA, FOXI1, RAF1, STRBP, ARHGEF26, ZNF385D, ATP5PD, KLHL21, NEK3, EMILIN3, POU3F1, TSEN15, ARHGAP23, C8B, PSMC1, TBL1XR1, FBLN2, ELMOD3, AGAP1, CYP26A1, RREB1, PAXIP1, DHX35, CAPZA2, BFSP2, AGPAT4, EDN1, FOXL1, POU3F3, CD247, RTCB, TSC22D2, ASTN1, EPHA5, BLID, ACO1, DNMBP, TRPS1, IFNG, QRFP, PAX2, MBOAT7, PCNX2, TRIM59, KCNAB1, TBX19, MMAA, RBM24, COP1, ASIC2, PKDCC, TAFA4, OMG, GALNT11, PRIMA1, CCT6B, KCNMB1, IER2, NUP214, APAF1, ID1, ARAP3, TBC1D9, SLAMF1, ACTL7B, LRRC52, EBNA1BP2, CNTN5, TNRC6A, CDH9, SLC7A11, CEP290, ELOVL4, PRR5L, EXT2, IGSF21, RGS5, NTSR1, STXBP6, ZNF778, KCNJ16, TRNT1, GPR87, ADGRA3, SLC22A5, NANOS3, COL25A1, ACP6, SIM1, LARP1, CCNG1, MMP16, NRG1, MAP1LC3B2, EXTL3, JAG1, NRG3, EZH2, EBF2, FAM170A, STAC, GOLGA3, OLFM3, KCNN2, CCL1, GTF3C4, PXYLP1, GOT2, KIAA1549L, TSPAN18, VSTM2A, BRMS1L, REV1, NRXN1, DAB1, PITPNB, RGPD2, RP1L1, FBXL8, STIM2, IFNK, SOX7, KIF26B, TRIB2, CYRIA, SDK2, ELAC2, TMEM120B, GPS2, SLC9A8, ARRDC3, LPP, ERCC4, THSD7B, NFATC2, RPL38, DEFB112, ME3, RASGRP1, TMEM116, COL1A2, PRODH, ZNF200, AGT, TAS2R16, THAP7, POMZP3, COL9A1, EYA1, OSR1, INO80E, MCF2L, EPHA3, EMX2, PCDH18, ERBB4, PCP4, COQ4, SDC1, IRX1, CDC14B, EDRF1, SLC17A1, AGMAT, SFRP2, SRI, ZFP64, PRPS1L1, PRCP, LDAF1, SLAIN2, ZMYND8, TLE1, CDH5, HIVEP1, NECTIN3, FSD1, CHN2, HHLA1, MEIS1, COL22A1, H2AC1, ARHGAP42, TGOLN2, SYK, QTMAN, FBLN7, MBIP, SNX29, PCDH9, SLC7A13, PRDM12, SALL1, GTF2I, CFAP53, FBXW11, FAM124B, STAU1, KCNMA1, TMEM242, NR1I3, ACTR2, DHX32, SNX2, CADM1, ARID5B, WHRN, HHIP, EFCC1, THUMPD2, GRIA1, EHF, NUF2, ZNF217, CD96, NYAP2, RAD23B, MAT2A, CBLN2, EDNRA, ATP2A1, CBY2, TRDN, PAX6, ASB14, MYC, MCTP2, NUDT4, PCDHA5, OLFM4, PHLDA2, MRPS25, DNAJB8, AKAP12, DNAJC1, PDE7B, EPN1, P2RY1, TDRD15, POM121, CSRNP3, TARBP1, JARID2, PTPRS, SLIT2, TMEM114, ALG12, PCDHA11, CD300E, FLT1, HDAC9, DMRTA2, PABPC4, SLCO1C1, KCNH2, IGSF10, ISL1, PPP4R2, ANAPC1, ANKRD39, SLC6A6, TMCO1, VSX2, VWC2L, ATXN2, CDH11, ZFP36L2, MSR1, NOS1, EDEM1, TNFSF8, GATAD2B, HMBOX1, ABRA, TSN, SUSD1, GRK5, IL1A, ATP11B, AMY1C, SPRY4, CSF3R, COX6C, MKI67, SNAI1, STK3, LINGO2, PRDM9, RBBP6, MATN4, BARD1, PTCH1, USP25, GALNT17, AKAP9, TENM3, MPDZ, NUDT12, MCM9, FAT4, SUCLG2, FSTL1, SLC33A1, RFX3, PHF14, HOXA4, KCTD3, PCNX4, ALKBH3, CDYL2, XNDC1N, RNF7, GRHPR, H1-8, CISD2, CHAC1, USP20, ZNFX1, RAB43, RGS9, RGS10, ADAMTSL1, SREK1, MAP3K7, CCSAP, HOOK1, SETMAR, KCNS2, CISD3, SH3GL2, KMT2C, MYOZ2, PTPN1, GPATCH2L, FCHSD2, SOX17, DKK2, BCL11B, OXTR, MYOCD, CADPS, NKX2-5, SBK1, FOXF1, CAPNS2, MLF1, VAMP3, IRX6, METTL14, PMFBP1, EFEMP1, BBS2, SEC61A1, RRP8, FOXC2, OCA2, VOPP1, CDH13, BHLHE40, DAOA, PPL, SEMA6A, TARS1, SOX1, SIX3, CDH6, RARS1, SLCO3A1, THOC7, NPVF, ZNF236, KCTD7, FABP9, TYW1, CLCNKA, STX6, ATL2, TMEM248, MAP2, IFT38, PRDM5, SELENON, MALSU1, EIF2B2, NT5DC4, RIC8B, LSAMP, CD83, TDRD3, NOX3, LHX4, GRIN2A, CLDN18, MPV17L, VPS18, ARHGEF28, RBL2, ETV1, ARL2BP, KLF15, PRICKLE1, TMEM132E, SERP2, HSPB8, BMPER, TMEM135, USP24, HS3ST4, ITGA5, SGCD, NR2C2, ACAT2, DAB2IP, NPS, PLXNA1, ENY2, CALM2, ABCB10, FGD5, TM4SF18, CKB, SQOR, ALDH9A1, HSBP1, PTPRU, PDE6A, PRELID2, ATF5, DISC1, RUVBL1, TMEM131, MYL7, ARGLU1, GHR, CCND1, PREX2, JADE1, MBOAT1, SLC41A3, GPR156, PDE3A, ADPRHL1, TFB1M, PGAM5, PHAF1, CLDN5, TAFA1, MMP2, IL12A, KCNJ2, RAP1GAP, KIF13B, ITGA1, SUPT3H, SNTB1, NSD2, NKD1, FBXO21, METTL21C, KCNJ9, TFRC, AGBL4, GPR3, TIMP4, MANBA, CNTN3, VASH1, RGS4, GPR21, ATG10, RIT2, GPC6, COX10, FANCC, IDH2, HOXA5, CDC42, EVX1, MN1, ATXN1L, GRHL1, TRIM73, SMAD2, SEMA5A, GALR1, TFEC, PRMT6, CDC42EP3, NTPCR, PIP4K2B, GSG1L, TMEM119, PMEPA1, PRELID3A, ZEB2, PKN2, ELAC1, PANX2, HDAC4, PLET1, SLC22A3, LZTS1, STK16, APOL5, ALX4, MINDY1, SBF1, GAPVD1, DIAPH3, CIITA, TFAP2C, TPRA1, FANCL, LCP1, FEZF1, DND1, NDE1, SPACA7, CIZ1, SULT1A3, KLF4, ZBTB16, GATA2, CHD9, TBX3, CDH19, RBM19, VGLL2, PODXL, CACNA1A, PARN, VAPA, CHRNB1, NIT2, GFRA1, ARFGEF1, TWIST2, GUSB, RALY, EML4, SLC12A8, CEP83, CHL1, LSM2, SNX24, PTPRZ1, TMEM163, SLC27A6, CUL1, TARS2, CDH22, CARMIL1, CD82, MAN2A1, FMO3, KCNG2, RGS6, PIEZO2, MAPKAP1, ATP9B, NOL4, ZMIZ1, NUDT7, CASS4, TENM4, VSTM2L, PWP1, SEMA4C, GNG12, HSD11B2, RAP1GDS1, PGRMC2, SLC10A2, KNSTRN, SP8, GNRH1, CYP7B1, PRPF40A, TOMM70, DSG2, BLCAP, COL24A1, DDHD1, AUTS2, NNMT, METTL25, ATXN7, SH2B2, TGFBR2, LYZL1, PCDH17, FRG2C, ROGDI, PI15, PIK3R1, CPSF2, ZBTB38, DCN, STMND1, RUNX1, NBAS, SFTPB, CA10, GMPR, BMP6, HMGB4, GALC, EXOSC9, RDH14, LRRN1, LMX1B, ZNF827, ATP2A2, COL8A1, NKX2-3, PACRG, CCNA2, LDLRAD2, PCDH20, ENC1, TNRC18, CYB561, PLXNA2, SLC30A8, MYT1L, PTX3, HGFAC, NABP1, ZFHX4, TWSG1, IL7, FZD1, IQCJ-SCHIP1, UNC5D, BCL9, BBS7, MAP1LC3B, CNTNAP5, ANGPT1, TCF7L1, RPL10L, KCND2, MGLL, PLEKHM1, POLG, ZNF460, SNTN, P2RY13, PADI4, ADSL, FSCB, ZNF691, FNDC1, DDX17, FOCAD, CPA3, KCNJ6, MNT, KHDRBS3, CHMP1B, MSX2, LRTM1, FICD, PTPRN2, ADTRP, CENPL, NCAM2, TNP1, HP1BP3, FOXP1, EFNB2, HTR1D, CDS1, ISY1, HELZ, ADGRL2, MYSM1, NRP2, MON2, FGF10, ZNF608, EEA1, GAS6, SLCO2A1, KCNIP1, PIK3R5, KCTD15, C1D, RND3, TRIM42, EPHA8, GRM7, SH2B3, BCL7A, POMT1, GTF2IRD1, PARP3, TXNL1, ZP2, CHRM4, VRK1, DHFR2, GPR149, MDGA1, SLC50A1, IRX3, GSAP, TCF4, RABEP2, SOX4, AHNAK, P2RY14, BOD1, FBXL7, LRP1B, FOXI2, ATP9A, FOXO1, PCDHGA11, IZUMO3, TMPO, TIMD4, ZFAND3, ZNF71, MAEL, CD40, HORMAD2, LUZP1, CDCA2, SLC35B3, SUCLG1, ARV1, PBX1, BTG1, NDUFA8, MED13L, PPP2R2D, LARGE1, QRFPR, ELF1, ACAD9, TPRG1, SLC6A2, GPRC5B, SLITRK5, LMOD3, NFYB, CDH20, PPIF, MPZL1, CYCS, PALM3, PPFIA2, POU2F1, NOMO2, NFIB, KIF17, ANKH, CPLANE2, TGS1, DSCAM, CLINT1, SPTB, H3C3, PITX2, RPS6KA5, INPP4B, IRX5, PDLIM1, GPR27, RNF103, RERE, CKAP2L, NKX2-4, MMAB, THBD, CACNG3, SMAD7, ATRNL1, LAMC2, BCL2L11, ETS2, NMUR2, POLR2F, PABPC4L, C7, MECOM, SP4, BLZF1, GCG, ANKK1, CFAP418, SLC14A2, BPI, GINS2, ARPP21, MRPL9, MED30, PLK4, PAM16, WSCD2, COX8C, ADAMTS5, KDM4B, COBLL1, MRPS17, RAB3C, LSM3, TMEFF2, MYOC, DYNC1I2, LRRTM1, MEIS2, ACVR2A, SLC45A1, SLIT3, PTCD3, EBF3, KSR2, LEF1, TBX1, NR2F1, TAOK3, ATP5F1B, EPS8L1, PLXDC2, DENND6A, WWC1, FAM8A1, PRDX6, BLOC1S2, SGIP1, DPH6, CRMP1, CD226, PAPPA2, DPP10, MORC1, MSRA, MRPS9, KPNA2, ADCY8, HRH2, SIRPA, MLLT11, RCVRN, ROPN1L, SPMIP9, NUP133, SALL3, PAQR5, HS3ST3B1, MNX1, OR5K1, MYLIP, ALCAM, MED12L, SLC16A6, RANBP17, CTDP1, TBC1D5, CDH12, MRPS22, FOXO6, WNT4, TUFT1, DYNLRB2, BNIP1, LEFTY2, EIF2AK3, SLC5A11, STT3B, DRD1, BARHL1, UST, ADAM23, HLTF, ARRDC4, KDM3A, SRRM4, NFE2L3, ABCC6, IL12B, NSMAF, SOX14, FUBP1, EFHD2, MKRN2, ASCL1, IRS1, SLC25A51, CCNL1, MYL6B, GSTO1, ZNF503, PRKN, PTCHD4, APPL2, CUX2, TYW5, COA5, PPARGC1B, DUOX2, NPHP4, PFDN2, NT5C1B-RDH14, CHST11, BHLHE22, CDH2, TOX3, CDKN3, CD5L, ZNF518B, TLR4, PIK3C3, CLYBL, ASCC3, SLC43A2, BCL2, LYRM2, DNAJB2, FGF2, MAT2B, ASPHD2, ADAD1, FZD7, EIF3D, TBC1D4, MYO18B, MYL10, ZNF521, DIO2, TIPARP, PRSS55, MYO16, ENOX1, VILL, GOLIM4, RP1, KRT31, EFCAB12, DCHS2, PSME4, SEL1L3, VAV3, PEBP1, CRBN, SNX19, PSIP1, RXRG, ID4, DNAH6, ZNF536, DMAP1, CTBP2, CPEB2, SHTN1, SOCS6, ARL6, CBLN4, RBM33, STX18, PRRX1, CARHSP1, TMEM53, KIRREL3, SNX13, CDA, FAT3, WWOX, CALN1, RPL11, KLHL1, DIP2A, TBC1D19, DSEL, LARP1B, GAREM1, COL21A1, PRR15, FLRT2, MGST2, HESX1, CACNA1E, ADCY10, FHIT, USP39, TMEM150A, PAX8, TBKBP1, RAG2, MGARP, HIKESHI, CTIF, CDC42EP4, CTTN, HABP4, RNF152, RBMS1, CLRN1, WNT7A, RNF40, ST3GAL1, AXIN2, SEMA6D, IQSEC1, ASB18, DENND1A, PANK3, RPS15A, ZFAT, UBTD2, HIVEP2, AASS, MBNL1, GORAB, NOVA1, GPR161, NOMO3, PFN2, AGO2, EGLN3, PLCL2, ADHFE1, LRATD2, PTER, RIPOR2, FAM3D, PHACTR1, RBP4, NETO1, ZNF366, SETD6, ST3GAL5, ANKMY1, REEP1, ZNF396, GRAP2, CDH4, INHBB, DGKH, KATNIP, ABI1, MISO1, ATAD2B, RAPGEF1, ENTREP2, RHO, DNASE1L3, EPHA7, LMCD1, COL12A1, MARF1, TMTC4, SIAH2, HMGXB4, BANK1, TBL2, RALBP1, EFNA5, ATP2B1, NEK9, FBLN5, APOA2, GRIK2, CELF1, CCDC90B, MYOM2, UMPS, LRP12, CDCA8, CIAPIN1, SIAH3, SORCS1, ATXN10, BRD7, MDFIC, USP53, PEAR1, SPRTN, SMIM21, ATP4B, CBLN1, ADAR, DCT, EGFLAM, FIGN, CSMD2, CHSY3, TMEM182, TASP1, FLRT3, ENTPD5, KCNU1, MGST3, KIF4B, CNTN4, SCAI, TAPT1, API5, MATN1, MTSS1, IL2, PCDHB10, MGMT, MAGI1, TBXAS1, GGCX, ADNP2, GSE1, SMYD1, EEF2KMT, ARHGAP15, SRR, TAB2, UNC79, NOCT, RCAN2, GFM1, SLC25A13, ATXN1, NSG2, COG7, SMIM23, EXT1, COLQ, KBTBD8, CUX1, CACYBP, NDUFAF5, SEMA6B, GALNT2, SORCS3, VEPH1, FAP, B3GALNT2, DTNBP1, IGF1, MCOLN3, ROBO2, APOBEC4, NCF1, DCHS1, MYCN, TANK, REEP3, AGK
Column: NIHMS951957-supplement-2.xls-Squirrel-Gene1

Genes (1578): HIF1AN, IMMP2L, ADAMTS18, PPP6R2, ATG16L2, DYRK1A, NRSN1, EIF4E3, BCL6, CPA6, PLCL2, SORL1, CNTRL, CPVL, RYBP, TMEM163, MAT2A, PCDHB16, TMC7, PHLPP1, TMEM131, ARHGAP17, FRMD4B, NPVF, LHX6, PTPRF, ZCCHC14, SETD4, C1orf198, PADI3, GRB14, KCTD1, PLXNA4, HRH4, RFC5, RAP2B, EEA1, SLC35B3, DMC1, B4GALT5, ABTB3, RPRD2, TRIM42, ZC3H7A, CDCA2, PLXNA2, PDE3A, PIGN, ANGPT1, PFN2, SEL1L3, CD83, USP7, KIF26B, MPV17L, CSTF1, RFX4, SLC38A8, POMP, THBS1, CLSTN2, MYLK, KCTD2, RGPD8, RNF150, HTT, TTL, NEURL4, ASIC2, ACKR3, ZNF423, LRMDA, NT5DC4, ANKS6, GSDMC, ACTA1, SPACA3, CENPF, POGK, ANXA9, RPN1, SPMIP9, NEDD9, R3HCC1L, GAPVD1, GLYR1, ZNF365, EBF1, SFTPB, SOX4, RNF182, IL21R, CADPS, SARAF, CD180, DYM, BRME1, FEZF2, REXO5, PLEKHG3, RANBP17, SELENOP, NAP1L4, ZNF470, MEIS1, GFRA2, HDLBP, NOMO3, RBP2, FABP6, HHLA2, MLF1, HS3ST4, ESF1, MTFR2, RRN3, CCL1, FGF18, SMAD9, ADGRG6, PRICKLE2, MYO3B, ACTL8, RABGAP1, NR2C2, SLC34A2, PARD3B, EPHA6, ALDH6A1, COL11A1, ANAPC1, OPA1, MTX2, RGS9, DPP6, ARV1, GRK1, ZC2HC1C, PIEZO2, DOCK1, THSD7A, NFE2L3, ANXA5, MED12L, ODF2, CDH22, URB2, IGF1, TSC22D2, LUC7L3, CYP51A1, ARSA, CCKAR, POM121, C1orf56, HACD4, MBOAT1, WWC1, IZUMO3, C1orf94, CDK15, PPARGC1A, FILIP1L, COMMD7, POU5F1B, DYNAP, TRIM32, RYR2, MMAA, RNF103, CPN1, GOLGA2, DYNLRB2, FXR2, ST8SIA3, EIF2AK3, NAA16, DSG3, SIL1, CEBPB, TTC28, VPS13B, CEP128, RPL38, APOL3, KRT31, BCL9, ANKHD1, U2AF2, MSX1, KIRREL1, SDC4, ANKS1B, MYBL1, DSEL, XKR6, SSH1, DEPDC1B, GPR139, FBXO7, LSAMP, RIPOR2, PPP2R2A, MNX1, TOX, PCP4, FGGY, RGS5, SLC45A1, HS6ST3, SHANK2, C5orf15, RFX6, EIF2S2, PDE5A, TNIP3, SLC9D1, ARID5B, FOXL1, NDUFB9, SLC20A1, NHLRC1, RANBP9, KRT37, DNAH12, PTCD3, NAPG, GLRX3, WDFY3, RASA3, MELK, FBXO15, TNRC6B, EDRF1, SERP1, DEDD, ACTR2, PPM1L, ZDHHC19, SSR3, FBN2, STK3, POLE, CACNG4, RNF181, HMBOX1, MME, EIF3CL, HTR1D, RBPMS, PSMD7, NFATC2, SPRED2, SNRNP48, ZNF436, NFKB1, UBXN7, SDHA, CCNA2, XRCC4, SNX20, TAS1R2, ADAMTS20, SMIM23, GFOD1, RHO, PRKD1, XKR4, CTNND2, COX7A2L, GYPA, LMNB1, LPCAT2, KIAA0513, CRB2, HDAC9, ZEB2, APH1A, SEC24B, MECOM, ZNF148, SEC61B, ATXN1, SPATA31D1, S100B, RASGRP1, RRP8, UGCG, CNTLN, LRIG1, GPR52, SLC9A9, TSNAX, SLC41A2, TMEM53, BRD7, RNF183, RNF144A, MMUT, ADRA1B, SLC6A6, RBBP6, FGF10, PHACTR1, MRTFB, SUCLG2, HYCC1, PARP8, TLX3, EXT1, TRAF6, EPHA10, GRIA1, ZBED4, RETSAT, PTPMT1, MDGA2, RPS15A, KCNK2, NRIP1, IQCJ-SCHIP1, LGI2, NOL4, USP39, LARS1, RPL32, ERI3, CTDSPL, NOVA1, KMT2C, IMMT, HS3ST1, TTC14, FBXW11, COPB2, IRF2BP2, KCNIP1, RNF121, NBEA, MGST3, EQTN, MYT1L, CHCHD6, ZMYND8, NOX3, CGN, ZNF805, TMEM254, RHBDD1, DUSP28, PRSS38, RASA2, SVOP, FBLN2, TARBP1, RPGRIP1L, MBIP, MLH3, SOCS1, MAP3K7, GPR87, PPP1R42, ZFP64, THNSL2, ZNF407, PRKCI, TMEM242, BCCIP, IGSF21, NOMO2, EDN2, FOXB1, DSCAM, RSRC1, TMF1, RALB, HSPB8, TWIST1, RPL23, TRRAP, PROK2, MRPS14, ZNF274, DPPA2, ACMSD, ATP2A1, BRINP2, FABP1, TRNT1, SLX4, RABGAP1L, UBA3, MLLT10, DIRAS2, TSPAN12, RBFOX1, PDZRN3, RGS12, WDR55, TGOLN2, GDNF, CDK5RAP2, HM13, PIK3R1, TMEM125, RBM24, CUL4A, MSX2, MGST2, MEF2D, HSDL2, DISC1, SEPSECS, CYLD, MN1, FGF1, SLC39A11, GAS2L3, MKRN2, ZFP28, SOCS6, ZNF2, RBSN, SPATA21, ARL6IP5, SLC10A2, PARD6G, NTN1, ISX, VKORC1L1, AKR1B1, RABEP2, FAP, RASAL2, ISY1, DNHD1, DEGS2, JUN, GMNN, EDEM3, UBE2V1, FER, ANKS4B, INO80C, PCDH1, NTPCR, TTF1, FNBP1, ATXN2, CHST1, SOCS7, GNAO1, TMEM108, DHX15, SLCO4A1, GBX2, PTX3, TFAP2D, LAPTM5, CHD9, TCF4, KPNA4, IL15, STXBP5, NUAK1, EXOSC9, ASCC3, NSUN5, THSD4, TMEFF2, ACP6, CIAO1, PLPP3, IRX5, MAP3K21, RALBP1, SNCAIP, HCFC2, GAS7, POU2F1, ZKSCAN2, ARPP21, ISL1, DST, GLIS3, PTGR3, PCGF2, SYT17, ZC3H8, IL1B, SYF2, CHFR, ANKRD26, GABBR2, FOXI1, KRABD3, LMAN2L, ICOS, CUL3, ARHGAP10, MAN1C1, UST, TRPV4, LY86, CDK19, LMX1A, HNF4G, DNM3, NOCT, EGLN1, GATA2, ANKRD11, LDB2, ETS1, SMIM2, CDKAL1, PTPRN2, SPIRE1, DNAJC15, PDE6A, MTMR3, DCAF6, MPZ, GRM2, PRL, UNC5D, ME3, VAPB, CACNA2D3, CDH12, GMNC, TMCC1, NFAM1, PXYLP1, KRT79, CEP20, EMC8, PARD6B, CD226, KNOP1, LMOD3, MPZL1, RP1L1, ARSG, CDH26, PRSS55, ARHGEF26, AXIN2, LMX1B, EFR3A, NALF1, IFNE, RNF220, PRPS1L1, ZNF112, KALRN, MAP3K4, CUX2, MAP1LC3B2, GPR27, TBC1D23, SETBP1, GABRP, FGL2, ESYT1, B3GALNT1, PPP4R2, MYH11, EPHB2, ADAM22, SP8, HELZ, SRBD1, GRIN2A, DOCK5, ART1, AADACL2, CAV3, TRIM36, KCNN3, JAKMIP1, HADH, CAPZB, ACTL7B, POLR1A, ATXN7, RBFOX2, EBF3, TAOK3, RAF1, ACCS, GHR, CARMIL1, AOC1, RGMA, SWI5, PTPRZ1, XRN2, SLC9C2, SLC39A8, ITGAM, HABP4, HIBADH, TADA1, PFDN4, FHOD3, SLC8A1, CKAP4, ZNF385D, SYNPO2, CTDP1, VAMP4, BBS9, HNRNPLL, TENM2, TANK, GAS2L2, LEFTY2, OPCML, ZNF713, NTMT2, SLIT3, WASF2, MYO1B, GPR149, SUDS3, WNT7A, PUM2, SVIL, MLLT3, MYOF, GGCX, MCHR2, KDM3A, ADAD1, ZFAT, SOX1, BPIFC, CALN1, KIF13B, PDE4D, PPARGC1B, SAXO1, PPP1R16B, DRC11, UNC5C, CBLB, CACNG3, EFNB2, GALNT11, EXT2, PCTP, ADGRA3, B3GNT9, PDCL3, CDC14B, EPHB1, TNC, CPB1, CRBN, AASS, SFR1, HAS2, ENC1, MARK3, SSTR4, LARGE2, AUTS2, TMEM132E, ESRRB, GAP43, CYRIA, CCT6A, SALL4, TWSG1, NMUR2, KCNK13, DOK2, GYG1, RSPRY1, ZXDC, ZNF710, MARF1, RNF133, NDUFC1, MYDGF, DTNBP1, NNT, TRABD2A, MYCN, AUH, PLXNA1, NDUFA12, ADAM28, TRPC3, NTRK1, CUL1, MITF, TSPAN14, FOXP1, TMX3, TBX5, PCNP, OXGR1, PTPRU, CDC45, ASTN2, HAND1, AFG2A, NR2F2, SH3PXD2B, RUVBL1, RERE, CMKLR1, TIMP4, PTGIS, ELAVL4, WTAP, FOXP2, PTBP3, CALM1, SCGB1A1, ANKRD12, MZT1, CDH13, ZNF618, EYA2, KLHL20, PSPH, DNAJC19, TOMM40L, NRAP, TTC32, ABCC1, PRR15, ATP2A2, ZSWIM6, NOS1, KLHL14, SCNN1B, PRLHR, TMEM255B, LAMA1, ZNF516, TFDP1, CNGB1, GRM7, EOGT, DHX36, SPHKAP, ADGB, MGMT, UBR7, BHLHE40, TMC5, CFAP251, DTX1, IRX2, GSDME, GPR171, BMP2, INO80D, LRRC52, ABL1, POGLUT2, GJA5, SEC24D, KCNJ2, PLXND1, RAB31, ZBTB40, USP48, MRPS30, CXCR4, ID4, ABTB1, PRDM2, TMEM18, TNKS, DOK6, CNOT1, DCBLD2, TMEM51, SLC17A3, FGD5, EZH2, PAPSS1, TM9SF2, CUX1, DYRK2, QKI, BTD, NF1, GPHRA, AIF1L, QSOX1, ANKH, ASTN1, CCNL1, NALCN, CPEB4, CREB5, ALDH9A1, LZTR1, RNF152, PSD4, FLG2, MSRA, FN1, WNT9B, COLGALT2, FBXL7, CHD1, HMGCS1, IL21, GRIK2, SNX2, HIC1, KATNIP, TOX3, CD48, OR51E2, DNAH6, C17orf67, UBN1, GMPR, OSTN, NDUFA10, RABGEF1, PAXIP1, CKAP2L, VWA8, SLC38A11, GTF2I, HAPLN1, SNX19, LIN52, CAMTA1, CLVS2, ATP6V0D2, KRT24, GRIK3, TOPBP1, XCL2, MED27, IFIH1, STC2, DCUN1D3, RGS4, EMP1, PRDM5, C6, LIFR, HMGB4, SHISA9, GORAB, TRHR, ARID1B, WNT5A, DRD1, PPFIA1, DTNA, SDK2, EFNA5, ANKRD45, PRKAB1, DIRAS3, NKX6-1, NELFA, CHRNB2, RAB27B, C1QL3, POFUT3, EPYC, PLXDC2, ETAA1, MOV10L1, MRPL17, MEFV, QRFPR, SMIM20, OSBPL10, MRPL35, ANO7, CLIC5, MAF, ZDBF2, OGFOD1, HAO1, CCDC181, KRT36, EIF4G3, IRX6, BPTF, UTP18, CTNNBL1, MUL1, HIKESHI, PPARG, LDLRAD3, MDFIC, ZMIZ1, TBCE, ZNF821, SEPTIN14, IFT122, TCF7L1, CENPL, BTBD9, CPE, SYDE2, BMP7, ARHGEF28, MLXIPL, SULF2, SP4, SEC61G, CLGN, MGLL, FHOD1, ATOH8, RHEB, AATF, RPUSD2, NUP210, CSE1L, GRK7, SHB, CBY2, ESR2, FMO4, PDSS2, SCLT1, EN2, EEFSEC, GALNT13, DISP2, UCK2, FLOT2, GTF2IRD1, PTK2, RCSD1, SCGN, PCNX2, KPNB1, PTGES3, PTPRS, WWOX, NEXN, MRPL15, KCNMB1, RGS7BP, MBP, RUMY1, NDST1, THSD1, NKX2-1, SYNPR, TPCN2, KBTBD8, BOD1, PPFIA2, MSC, SHOX2, NUP133, LMO4, YTHDF3, VAX1, GPNMB, FBXO31, SOD3, TXNDC2, MFAP2, DNAJC16, SLC25A26, MEIS2, FANCC, IL12A, VASN, FANK1, RUNX2, XKR9, RBM19, NPIPB5, AKT1S1, NUDT4, GDF6, IQSEC1, NIPAL2, RNF144B, SHQ1, RXRG, ME2, RGS10, PTK2B, DACH1, PRIMA1, XPO6, VAPA, LYST, KCTD15, ARID5A, LPIN1, CDH11, HMGN2, CLIC4, GXYLT2, YIPF5, PIGC, SLC25A15, IRX1, PAH, SIPA1L2, MTHFD1L, BBS12, CAPG, COG6, CTBP2, XPC, FGF20, PRDM11, SLC17A8, NFKBIZ, EXOC8, JAZF1, ARMC1, ANAPC4, TANC2, NKX2-2, CAMKMT, ASCL1, SOX2, PAPPA2, CHST11, TMEM114, TMCO5A, ZNF629, BOD1L1, RNF185, ALDH1L1, ADAM12, MBNL1, ZIC4, SLC25A37, DRC8, FMO2, NEFM, ARFGEF2, ERG, NUP35, CLIP2, MAFB, TAF1B, TRIP11, KCNB1, PMP22, RAB7A, SH3BGRL2, PRKCE, RYK, GSG1L, NDUFB4, CA8, TAF5L, KATNAL2, AP2B1, CTDSPL2, RNPC3, NTNG1, CACNA1A, LAMB1, H2BC3, RTL10, QTMAN, FBP1, DNAJB8, MFSD1, PLXNC1, CACNA1E, RTN1, RPRM, MVB12B, COP1, ERCC4, KCTD10, CACNG1, NPR3, TESC, TMEM178B, PTPN12, KCNQ3, AK8, DNER, SLC25A48, MEP1B, PCDH20, ANHX, SCHIP1, MTERF1, MSL2, GFRA1, MYOZ2, LRTM1, DDX51, PEBP1, XYLT1, GCNT2, APIP, PACRG, ZAP70, AHDC1, PREX1, AKAP9, LPP, SLC2A1, ZCCHC7, SPRING1, IRX3, FGF2, TMEM232, E2F3, BBX, TACO1, HSPB7, P2RY12, COG3, SS18, GPC6, ANAPC7, CDH5, STMND1, SOD2, NDST3, VLDLR, DDX1, GPR21, SLC9B1, EEF1E1, PPP4R1, SALL3, ATRNL1, KNL1, MPPE1, TNS1, XPR1, MALRD1, LCP2, MTMR9, ABCC6, HTR3A, OMA1, ZNF462, NCAPG2, PARP12, MISO1, KCND2, CPPED1, RCN1, CUBN, MYO18B, ALB, SMAD1, ERCC6L2, SGCD, TP53I11, PPM1H, CSNK2A2, NPS, GFM1, PRDM9, FAM194C, TFAP2C, ACTRT3, RFX3, MAPKAPK5, ALX4, KLF7, CNBP, TIPARP, VEPH1, ACYP2, AGPS, YJU2B, SLC13A1, EGFLAM, RBM18, MAPKAP1, HIPK3, SV2B, MTBP, ACAD9, ITPR1, FZD3, ST8SIA6, TBC1D7, PRRC2B, RRP9, GDAP1, HIVEP1, CLIC6, THOC3, HSD17B12, SP5, GABRA1, KLF12, PLCH1, SKIDA1, C7, COG2, SSUH2, NPIPB13, TAFA4, CHST8, ODF2L, CCDC59, ABCA12, SFXN1, CACNG2, KCNS2, ATP11A, HP1BP3, VGLL3, TMCO1, GPA33, INPP4A, HNRNPR, HDAC4, GJA10, COX8C, FAM184A, DHRS3, CBLN4, TNR, DAB1, CLDN25, AMBRA1, CAPNS2, KCNAB1, COX6C, HSPA1A, SCARF1, ASCL4, SATB1, C10orf90, CD8A, TBC1D2B, COQ9, RGS3, SLC17A4, ANKZF1, PTPRN, TSHZ2, CLNK, SNTN, TNFRSF1B, STAU1, PLEKHM3, AARD, NKD1, BCL7B, TMEM178A, ADGRG7, LUZP1, ACSS3, PEX2, CNTN6, TPST1, REEP1, EBF2, MEX3C, SLC12A2, RAB4A, SEZ6L, CSMD2, TSEN34, RTKN2, NOX5, IRF1, SIM2, CBX5, PBX1, FRYL, TAOK2, TPRA1, ZBTB7C, H1-8, FSHR, RHCG, NIT2, SMAD2, NCOA5, SLC33A1, ARHGAP15, SORBS1, SLC9B2, LAMB4, BTG1, CYP39A1, NKX6-2, IRS2, MAP2K5, CHL1, PKD2L1, SEL1L2, PRRX1, NDUFB1, ERC2, STC1, DGCR6, DAOA, ZCWPW2, RSPO2, KIF13A, OSR1, DPPA4, PRKCB, CNTN4, NDNF, SLC6A16, PGRMC2, BLTP1, WNT4, CLRN1, HERC2, CRHR1, SUCNR1, RARRES1, MRPS22, SLC30A8, ESD, CNTNAP4, SORD, SEMA4C, ARL6IP1, EGR1, KCNMB2, WNT7B, AFF3, MBD4, DCHS2, PLEKHH2, IRF8, TCF7L2, PSMD6, SSBP2, LARGE1, C22orf23, DENND4B, CDC5L, TRUB1, PHETA1, PRPF39, LYSMD1, METTL14, NRCAM, ALG9, TNFRSF11B, SLC25A13, PCDH8, ZNRF4, HSPG2, RBMS1, LARP1B, PCNX1, BRMS1L, PPP1R9A, CYBRD1, CACNA1I, ABI3BP, QPCT, FAM162B, RPS23, LPA, PARN, NUF2, IGSF10, FERMT1, TTC7A, JARID2, NDUFS2, PSMD14, NSG2, ZFHX3, ADTRP, ID3, LYRM1, MAP2K4, TEX29, CDIPT, SRRM4, DLL4, TENT4A, ANKRD23, TPK1, NTM, GLCE, PCNT, IL5RA, KHDRBS3, SLC46A1, TNN, USP25, FTO, NFIB, GRK3, CHD6, TXNL4A, PPP4R3A, KAZN, LONRF2, AAAS, AVPR1A, SPDL1, PLRG1, SUMF1, GOT1, CNGA3, CRYBA4, AKAP11, SLC7A11, NCF1, KCNH5, SBDS, ABCB10, ZNF217, MBD5, NDUFS1, MYL10, SPATS2L, FUBP3, EPHA8, ERBIN, BCL2L11, SPATA2, BRAP, COL19A1, PBX3, STAP2, SLMAP, SCN2A, PTPRG, MAML3, G2E3, NXPH2, BMP8A, BET1, GMPS, TNRC6A, PDE4B, METTL16, AOPEP, GAREM1, GRK5, CD300LF, CREBRF, RND3, ITPRIP, MCOLN2, NKX2-5, MAP4K4, SPAG16, COA6, WIPI1, VSNL1, LAMC1, RRAGC, BNC2, KCNS3, TWIST2, PIBF1, NFATC1, HECTD4, SMYD1, POU4F2, ACTB, SLC35H1, UBR4, CDH2, MR1, HINT1, DOCK2, POU3F3, USH2A, BARHL1, IFT43, TJP1, FARP2, MET, STK10, FUT8, KYNU, BMP4, FIGN, PTCD2, EIF3H, KIF2A, RNF32, BDKRB1, NETO1, BBS7, ZIC1, CNTN3, SOX17, UBE3C, SGSM3, CIITA, MED13L, IGSF8, FLNB, EDN1, GRM5, DPF3, ARID4B, PXMP2, TXNL1, PPP1R12C, ACTR3, ALCAM, CYTH4, SUPT3H, IL20RB, RAB11FIP2, ISCU, ZC3H12A, CCL2, EMX2, ADAMTS9, KSR2, SPSB4, PIK3C3, TAFA1, ZDHHC21, PTPRM, CTXN3, CAP2, ORAI1, ATP6V0D1, CDH20, FSTL1, JADE1, RAD51AP1, SEC61A1, SEC16B, MAP2K6, TFAP2A, MERTK, MAGI1, GALR1, TGM2, TMEM43, NTNG2, KDM4B, OSR2, NCAM1, RPS24, GABRA2, ZNF521, LMBRD1, IKZF2, TBC1D5, ACTR3B, ATP9A, GTF2IRD2B, HS3ST3A1, NECTIN3, RBM43, AEBP2, NPAS3, PTCH1, SBNO1, COPS5, MBD1, LRRN1, SOX14, ZBTB16, TMEM170B, MKI67, ZFPM2
Column: NIHMS951957-supplement-2.xls-Squirrel-Gene2

Paper: PMC6294302 (part 5 of 5)
